Paper: PMC6354994
Gene lists read by software from the paper's tables and supplementary files (Rummagene). Names were converted to human gene symbols, whatever the organism studied; row order is not kept.

Column: pone.0211342.s004.xlsx-Sheet1-Unnamed_3
Caption: of wild and domesticated common bean [7] from the Andean and Mesoamerican gene pools (**S4 Table**)  Kwak and Gepts [7] dataset with DAPC membership coefficient.(XLSX)  Click here for additional data file
Genes (6): KRT3, KRT1, KRT4, KRT9, KRT5, KRT7
